Paper: PMC11164511
Gene lists read by software from the paper's tables and supplementary files (Rummagene). Names were converted to human gene symbols, whatever the organism studied; row order is not kept.

Column: aging-16-205828-s002.xlsx-Sheet1-Supplementary_Table_2_Immune_pathway_gene_set_and_lipid_metabolism_gene_set_from_GSEA_and_Import
Genes (1944): KDM3A, NIBAN1, RBFOX2, SMG1, CLDN1, ACOX2, ACSL1, ATP11B, TIPE3, MED17, ABCG2, PF4, CEBPA, KDM4C, ALOXE3, THBS1, HTRA2, PIGO, TREM2, GPAT2, FHL2, PIGW, SLC25A20, DEFB104A, ACER3, PIK3C2B, AGPAT5, CYP2E1, MBOAT1, WNT8A, PLSCR2, LACRT, KLRC4-KLRK1, ALDH1A2, ATG2A, TPTE2, SERINC1, PRKD1, ATP1A1, GLDC, MAPK3, NCOR2, FFAR1, SQLE, AIFM1, SLC35C1, ABHD10, TRIB1, MSTN, PIK3R3, CXCL9, FURIN, SLC27A5, SPNS3, SLIT3, ANG, PLA2G4A, BDKRB2, PANK2, LIPE, OCRL, EFNB2, TNF, CAT, PAX2, CEPT1, PAM, NEDD4, ADNP2, PARP1, ZDHHC12, ALOX12B, NR3C2, DAGLB, CLN8, RGL1, PTGFR, NAAA, RABL3, DGAT1, ACTG1, ENG, RBP5, NEU4, BGLAP, ACSM3, SLC10A7, DEFB114, TGFBR2, CCDC62, PTDSS2, NSDHL, PPP5C, MEIOSIN, MAPK1, EFR3A, GHRHR, ISYNA1, PLEKHA8, FOXP1, MED13L, MLXIPL, ST6GALNAC6, CHPT1, GRAMD1C, STC1, ISL1, SERPINF1, ERRFI1, GRAMD1B, TRIM5, EP300, DGAT2, TRIM63, ABCG1, SELENOI, RIDA, DNMT3A, VDAC2, DGKE, UBA5, TRIM41, ATP9B, ZDHHC21, NFKB1, NPC1, LPIN2, MTLN, ATG101, ASXL1, STK11, PRKCE, PDK3, LRP8, PLA2G15, SULT2A1, CD36, SACM1L, TM6SF2, POR, FABP3, INPP5K, HNF4A, SCP2D1, PAFAH1B3, SOCS3, DGKB, FKBP4, SELENOS, FGF10, CEL, MYD88, ABHD3, HAND2, ALAS1, SAFB, PI4K2A, MDK, NAPEPLD, HMGCR, PRDX2, ME1, PLA2G4C, IRAK3, PPARG, CREB1, MTTP, UFM1, LRP5, LILRB2, MTMR3, PLSCR5, SCCPDH, DRD3, PNRC1, SIK1, PPARGC1B, ZDHHC13, DRD4, RB1CC1, ULK1, IGF1R, FZD4, FABP2, TECR, FUT3, YAP1, ATP8A1, SP1, MTMR8, EPO, PIAS2, BCL2, INPP5A, CSF2RB, RHOA, SLCO2B1, DEFA5, KCNN4, STARD5, VPS4B, IL13, INSIG2, ST8SIA1, CALCOCO1, POU4F1, UGT1A9, ZBTB20, CX3CR1, TNIP1, PIP4K2A, AJUBA, SLC27A1, GAL3ST4, WNT10B, CLDN4, PITPNC1, SLC66A2, OSR1, BCR, PLSCR3, APOBR, C2, OPRK1, FOXA1, IL36B, MTMR7, FGF2, LDAF1, GHR, CEBPE, HDLBP, AKR1C1, GBA2, EFNA5, NAGA, PIK3C2A, ZDHHC5, IPMK, GALC, PRELID1, TAFAZZIN, SOCS2, AKT1, PTGER2, MED29, CISH, PHB2, SLCO1C1, STARD3NL, G6PC1, THADA, CYP1A1, PGAP4, KIF18A, BCL2L2, UGT8, PLA2G2A, LYPLA1, CSF3, APOL3, ABCA12, CYP39A1, ZDHHC16, MTDH, TPH2, SPTSSA, ABHD13, TNXB, ACER1, RNF213, ABCA13, ANXA6, ZDHHC23, ZDHHC3, RBP4, SMPDL3B, WIPI2, GPCPD1, GBGT1, SASH1, FFAR3, MTMR14, C2CD2L, CEACAM1, CNP, CDS2, NR5A2, IRS1, GM2A, HTR5A, GBA3, PCTP, ATP8A2, CYP7A1, MED4, MED14, WNT6, APOA1, PLA1A, PMEPA1, LY86, IL10, PCYT1A, GJB3, PLA2G12A, MED10, HDAC1, STOML2, DEFA4, ATG14, S100A9, JMJD7-PLA2G4B, PLA2G2C, BPNT1, PTPRU, SURF4, XKR9, HOXA10, CYP2W1, SLC25A17, B3GALT2, AKR1C3, ESRRA, ERLIN1, SCARB2, LTK, SRR, GPI, PLD2, ARPC1B, FABP7, ACADVL, BDKRB1, MALT1, TXNRD1, MTMR6, MRC1, PDGFA, DGKQ, FITM2, CXCL5, PLAAT3, PTK6, FAM120B, ITPKB, B4GALT5, OSBPL5, TLCD3A, GATA2, PLCB1, GNRH1, CROT, PTPN11, XKR4, DNAAF4, SMPDL3A, IL36A, CTSD, CDK8, ETNK2, PTDSS1, TTPA, MED30, OR10J5, LRP6, OSBPL3, OSBPL10, PRAP1, CXCL13, PLCD4, HSF1, SMPD1, IL12B, LDOC1, HSD17B7, PENK, CST11, SOX10, WDR45B, PIGN, PRKD2, CYP26B1, SYP, HACD3, PPARA, SMPD2, CNBP, SIGIRR, SNAI2, CAV3, APOL4, H2AZ1, THEM5, ABCC8, EPRS1, HOXA2, CRH, ABCD4, XRN1, MYOG, CNEP1R1, HHATL, CAMP, AVPR1A, PGS1, KDM1A, PIP5K1B, ZFYVE1, CARM1, PLPP5, CPT2, AQP4, NR4A1, CEBPB, BSCL2, SLC10A5, PORCN, ENPP1, MED16, DGKK, AREG, MIF, DNAJC19, NASP, GLA, GPD1, GFI1, MTMR11, S100A7, SKP2, CYP4F2, INPP4A, LAMTOR1, CSN1S1, DPM1, TMEM38B, SEC24A, CYP24A1, OSBPL6, NPAS4, ADTRP, SAR1B, LPCAT1, MEF2C, RXRB, CXCL1, GLTP, GDE1, RBP7, CD6, HTR1B, TGS1, CES1, RXRG, LBP, HSPA1A, PIK3C2G, CYP51A1, XBP1, HOXA13, PRDX3, HES1, LYN, AQP3, ANO9, TAMM41, STARD10, GATA6, OSBPL9, NCOA4, LPCAT4, PIGK, SERINC5, ELOVL1, TBX1, CERKL, GUSB, PDGFB, CERS2, TIE1, MFSD2B, PNPLA5, BLOC1S6, ACP5, SESN2, TEX2, ADCY8, NMT2, MED25, PRDX6, PEX11A, TIAM2, ABCA3, LGALS13, ALAD, ZDHHC22, PLAAT4, TIRAP, PPT1, ABHD4, MED18, PMVK, SELP, CDIPT, OC90, LY96, CD68, FMO1, ATP9A, SLC27A3, SMARCD3, SCGB2A1, MPPE1, MTMR1, PLA2G2F, CXCL8, MGLL, CCND1, SCD, STX5, MBD3, PLSCR1, GPAT4, PAFAH1B1, IL22, STAT3, PPARD, MAPKAPK3, CTR9, LPCAT3, METTL21C, DKK1, IRF8, SPTSSB, GCKR, NR1H2, SMAD6, ABCC3, PPP1R9B, SSTR5, SYT7, PIK3R6, ACP6, PAGR1, PIGC, PGAP3, SPI1, ABHD12, DGKZ, PMP2, ST3GAL4, NMB, MED23, SMARCD1, GDPD3, ALPL, HMGCS1, TACR3, CTSH, POU4F2, NR2E3, PAQR8, ITGAV, PCSK9, LGALS9, FA2H, TICAM1, WDR83, IFNAR1, GBA1, SSTR3, AQP1, IL1B, GAL, STRA8, SULT2B1, ADCY1, MTMR10, ABCC10, SEL1L, CASP1, DHCR24, FASLG, HEYL, HAVCR2, IL1RN, BMP4, SELENOK, B4GALNT1, TBXA2R, OPRM1, E2F1, OSBPL2, SDC1, TP53INP1, PAPPA, OSBP, ZDHHC15, LRAT, DDX17, SIN3A, IRS2, SPTLC2, B3GNT5, PTGIR, PF4V1, PIP5KL1, PLA2G10, IL1A, BECN1, CCL2, ABL2, KLRK1, CARD8, PLPP2, A2M, PDCD1LG2, PLCD1, MIMS2, GFER, HYCC1, AIF1, WNT2, GLB1, APOD, HDHD5, LPL, PLAT, HSD17B2, MGST2, ASAH1, ACSS2, OGG1, CDS1, PGRMC2, THBD, RNF14, PDK4, ZNF703, PALM3, LANCL2, STRA6, TM7SF2, CASP3, SLC44A5, TNIP3, FUNDC2, MBP, TGFB3, WNT11, SUMF1, ZDHHC11, FFAR2, LDAH, ABCB4, FOXP3, ATP10A, TLCD4, COL1A1, SMARCA4, NAXE, HDAC9, SLC51B, PARK7, SBNO2, DEFA1B, PLCG1, YJEFN3, ZDHHC2, MSX2, ACSBG1, HNRNPD, PAF1, ABCA2, TRIM68, ATG13, CACTIN, WNT9B, CD80, ESYT2, TNFRSF12A, CYP27B1, TSPO2, LOX, ENO2, ACVR1C, ABCA4, ATP5F1A, APOB, DEFA6, CTDNEP1, ECH1, AXL, ANO7, BCL2L11, HDAC2, HCK, INS, PLBD1, ABHD17B, SVIP, MVD, MED9, ADAMTS13, SLC22A24, LPA, MMP2, GRAMD1A, SLC6A1, LCAT, FDPS, NOTUM, TRERF1, LDLR, CASR, ASCL1, RORA, SERPINA5, PRMT2, CHKA, CALCR, F7, B4GALT3, ADGRF5, UPF1, AVP, MTM1, SMAD2, GPX1, PTK2B, IL23R, LGALS3, FADS2, ALDH3B2, GLUL, WBP2, ABHD17C, MTMR9, PTGER1, CFLAR, FUT9, AR, EPHA3, NPAS2, GPX3, DDX54, CD38, MAP4K1, TBL1X, PTGS2, CCN2, SOCS6, PABPN1, HDAC6, FABP12, AADAC, APOC3, SLC44A3, ANGPTL3, GLT6D1, TFPI, MSR1, CXCL3, INHBA, NKX3-1, KCNJ8, FADS3, CCR7, ABCD1, CPN1, FASN, NEU3, ZBTB7A, ST3GAL6, SPHK2, PPARGC1A, STAP1, DRD2, SEC14L2, MBOAT2, HSD17B13, AGT, FDFT1, SGPL1, EBP, SIRT3, CBS, GDF9, SGPP2, IGF2R, FOSL1, SGK1, CX3CL1, CWH43, MED13, CRYAB, CXCL6, SYNJ2, AGMO, USF2, ACSL3, CSNK1G2, GHRL, ARID1A, WNT3A, AHRR, SLC34A1, PIP4P1, CDC50B, PRELID3B, NTRK3, FAR1, LILRB1, S100A11, AGPAT3, APOC2, SYNJ1, ABCA9, KIT, CDC50A, ABCC11, FABP5, UCP1, INPP4B, APOC1, LYPLA2, ZFP36L1, SLC27A2, TTC7B, SEMA3B, ATXN2, ABCD2, APOL6, IDH1, CHP1, XKR8, ADAM9, OLR1, SOD1, MED21, NOS3, SOD2, MTMR12, NOCT, GIP, ITPKC, ACACA, AGPAT1, TTC7A, IL15, TRPC5, IRGM, ATG7, ABCA8, INPP1, ELOVL6, CREBBP, SCARB1, IKBKE, ENPP7, PIGV, PLA2G3, PIP5K1A, PNLIPRP2, TAF7, P2RX4, AWAT2, MGST1, STARD3, PIGL, ATF3, DEFB104B, ZDHHC9, RAB3GAP1, APOA4, PTGER4, EPHX2, ABCG4, UCN, SAMD1, CRHR1, LBH, AKR1C2, MAP2K6, TNIP2, CNOT9, RET, PLBD2, GAL3ST1, GPR83, MSMO1, LIPG, AGTR1, PRKCA, CD180, SFRP1, HMGCS2, G0S2, GOLGA7, PITPNM3, PLA2G2E, TNFRSF11A, PCK1, UVRAG, HACD1, IDO1, ZMIZ1, PLAA, DGKD, GALR1, NQO1, LMF1, KLF4, SRC, CDC73, MYLIP, ANXA2, WNT3, BAD, HEXA, MED6, ESR2, PLPPR4, AANAT, UGCG, PER1, MED1, ANO3, TLCD2, THRAP3, IMPA1, BCHE, SLC51A, CCL5, MGARP, CD14, PI4K2B, SIDT1, FITM1, ZDHHC11B, CSF2, APOC4, PRPF8, DEGS2, NR2F2, MECP2, XKR6, RAMP3, TGFB1, PRKAA1, PRELID2, MAPK8, ABHD12B, SLC44A1, LYPLAL1, MT-ND3, DEGS1, CRLS1, CD96, NTSR1, VAPA, MED20, CARD16, FZD7, FABP4, PLAUR, LIPI, MSN, NCOA1, KCNMB1, ABO, PHB1, GULP1, GLIPR1, VMP1, ST8SIA4, SPTLC3, AGK, GCH1, SOX9, IP6K3, GLTPD2, USF1, AGPAT2, NOD2, CCN1, MTF1, ENPP6, LPCAT2, RBP2, SOX30, PCYT1B, HOXD13, NODAL, SOAT2, AICDA, SLC27A4, TNFSF11, VPS18, TRIM24, PTPN2, CHKB, FGF1, PRKN, ABCD3, CPT1B, NR1D2, PIGF, CYP8B1, FUT6, VPS11, SLC22A9, MOGAT2, ST3GAL2, SH3YL1, GPAT3, CHAT, MALRD1, GDAP1, SLC27A6, SMYD3, SCP2, DDIT4, GSTP1, ACVR1, ZDHHC8, PIGP, CNGA3, PITPNM1, MBOAT4, ACE, ADCYAP1R1, SELENOM, CFHR4, IGFBP7, STX12, TPTE, CYP7B1, ENPP2, RHOXF1, SPTLC1, SHH, CTNNB1, CERT1, DEFA1, RARA, FADS1, SETX, PIP4K2C, RORB, EIF4E, NUS1, SLC10A1, MOGAT3, MVK, IDI1, HPS6, GDPD1, FBXW7, NCOA2, BMP6, PPP2CA, UCP3, STXBP1, OXT, TRIB3, ERBIN, NLRP7, CYP26A1, CHMP5, SLIT2, VCAM1, TICAM2, DENND5B, PIK3R1, PIP4P2, APOE, B4GALT4, TTC39B, SPP1, UFL1, APOM, HSD3B2, ESRRG, CALR, MED24, HTR2C, ABCA10, ADIPOQ, PLA2G4F, CD9, PLA2G4E, FDX1, FABP1, ACSM2A, ERFE, MED28, WNT7B, LPIN3, LBR, HHAT, LGMN, PLPP4, ERLIN2, HSD11B2, ZDHHC18, CCNC, PLAAT1, ARNT2, SFTPB, MTCH2, ACADM, TNFRSF21, LTA, IL6, MED19, HOXB13, MED15, MBTPS2, INSIG1, ALDOC, PSAPL1, NMT1, BMAL1, CIDEC, CITED1, CPS1, PCK2, SCAP, PSAP, CIDEA, PLCB3, RPL27, NSMAF, MED11, ATM, SIGMAR1, AKAP12, PIM1, PIGM, PI4KA, MMP15, HSPA1B, NEU2, ALDH3B1, PTGES, OSBPL8, SC5D, TRIM16, TSHB, TMEM86B, ABHD5, ITPKA, PLPPR2, ATF5, EGLN2, THPO, IP6K1, ST6GALNAC5, CTSG, KDM5B, PLB1, GOLGA7B, ELOVL5, GPBAR1, PID1, PNPLA2, WNT5B, CCR5, IL24, CAV1, ADCY3, ELOVL7, ST6GALNAC4, TMEM161A, C3, RIPK2, PI4KB, PROCA1, RGN, DOLPP1, RFT1, TYMS, MAPKAPK2, PEMT, ESR1, CYBB, MTAP, SRD5A3, VAC14, TBL1XR1, PNPLA4, SERAC1, FUT7, SERINC3, KMO, PNPLA6, NKX2-2, URI1, LARGE1, PLCH2, PIGZ, SREBF1, DAB2IP, SLC4A1, PROM1, LATS1, MED26, LRP10, PIK3R2, B3GALNT1, CPTP, ASS1, PTCH1, ESYT3, PLA2G12B, KDM5D, TSPO, PLPP3, GPX8, BRINP1, ITGA2, CFTR, PLTP, DDX5, GGPS1, IGFBP2, FMO5, ACOX1, ARV1, SOAT1, SRD5A1, P2RX1, ITGB6, OSBPL11, MED22, PLPPR3, SAFB2, IRAK1, SHPK, PAFAH1B2, NR0B2, LILRA2, TM9SF2, APOA5, PYCARD, DGKA, OVCA2, TMF1, PTPN22, KDSR, GIT1, CASP9, SLC22A4, TMEM97, SST, CNR1, ROCK2, CSF1R, BCKDHB, GABRB1, PRKCD, GPS2, SPHK1, OSBPL1A, HACD4, NUGGC, WNT8B, ACSM1, GATA4, PTEN, SLC44A4, HNRNPU, IDI2, PIKFYVE, SSTR1, INHBB, ORMDL1, CA9, HELZ2, INPP5J, SPX, NFYA, ABCB11, GPX4, ST8SIA6, PLA2G2D, APOO, PIGX, APOL2, SLCO2A1, SLC11A1, PLA2G7, FUT2, UGT1A1, OSBP2, DIO2, POMC, NDUFA13, ATP11C, FGFR4, ST8SIA5, RELA, CRY2, YES1, CASP8, FBXO32, DHRS7B, PTH, RAB38, UFSP2, ELOVL2, IP6K2, KANK2, MAP1B, PGAP1, ACOX3, TH, CRHBP, ADH4, PNPLA3, SOCS7, PPP2R1A, ZFP36L2, PIGA, MED27, CXCL16, GSTM2, MFSD2A, ELOVL3, AVIL, TPCN2, TAB2, NR2E1, PLAAT5, HYCC2, OR51E2, SYK, NRIP1, PDGFRB, USP8, ANO4, PAK1, SMPD4, PHEX, CCL3, GNPAT, TFAP4, PPBP, FOS, BRINP2, TRAF6, PIGS, ORMDL2, ATP13A2, NCOR1, UCP2, ALOX15B, ACSL5, F2R, SAMD8, COMMD9, CAPN2, GK2, APOBEC1, SLCO1B1, EPHB2, HEXB, TLCD1, PLEKHA3, SREBF2, GOT1, KCNK4, TGFBR1, ZDHHC17, NR1H4, CERK, ATG12, JAK2, MTMR2, XKR5, PIK3CG, EFR3B, TRIM6, ZFP36, PAQR7, SLC10A2, PLCE1, ATP8B3, SLA2, ATG2B, AKR1C4, ACTA1, NRF1, A4GALT, TSKU, ABCA6, ACADL, GNAI1, ID3, PDX1, HMGB2, MAP6D1, GJB6, ARNT, SMPD3, ATG9B, KMT2D, ARL8B, TP63, ABHD2, IL36RN, ATP8B4, S100A14, ATP8B2, TGFB2, STARD4, CMPK2, MBD2, HTR2B, NFKBIA, SLCO3A1, GAL3ST3, VSTM2A, CXCL2, INPP5F, NFIL3, PLPP1, PIK3R4, SERINC2, ABHD6, MEST, MED8, CRP, ZDHHC4, DDHD2, IMPA2, TRIM25, CALM3, NR1D1, FGF23, PTAFR, MAP2K3, BRCA1, DDRGK1, FUCA1, SMO, CNOT1, DYNAP, IL12A, PGP, INPP5B, SMIM22, XKR7, PDCD4, PRKD3, CYP4F22, GNB3, ACACB, SLC6A4, PLPP6, SNCA, CD86, PADI2, SOCS4, CYP1B1, GALR2, LMO3, ADORA1, PLPPR5, SLPI, CXCL10, FES, PGAP2, STAT5B, DNAAF2, HTR2A, AKAP8, AGPAT4, IL18BP, ABCA1, RAB3GAP2, GPAA1, SELE, ZDHHC1, RXRA, PIK3CA, ARG1, ADAM15, GAL3ST2, AGPS, ST6GALNAC3, ESRRB, P3R3URF, ATG16L2, SLC10A3, TLR4, PIGH, NEFL, ATP2B1, PDE4B, BPNT2, RWDD1, B4GALT6, PIGQ, LCLAT1, EEPD1, AVPR1B, DAXX, IL12RB2, STRN3, EDNRB, ST8SIA2, RNF6, IL38, IHH, ATG10, INPPL1, NLRP3, APOA2, YWHAH, STARD6, LIAS, ATP1A3, LIPF, ADM, ATP10B, TNFSF4, B4GALNT2, PLPPR1, NOTCH1, TFRC, DPM3, ADH5, TBXAS1, JUND, ACER2, CERS5, PIP4K2B, HILPDA, SNW1, ZDHHC19, SERINC4, ANGPTL8, VLDLR, CERS4, ST3GAL5, VDR, ETNK1, LIPH, APOL1, SOCS5, GPAM, SIRPA, UBE3A, THRSP, ELANE, SLC2A1, CERS1, MLC1, BPI, CDK4, DSG1, PFKFB1, APOH, RBP1, PLIN3, PLCG2, ETHE1, SPON2, PPM1B, ACAT2, C1QTNF3, KL, FOXH1, ABHD16B, DHH, RARG, EGF, ARID5A, PIK3C3, MPO, RCN3, PIGB, ATG5, STOML1, GDAP2, PPM1L, HACD2, CDK19, PELI1, SLCO1B3, EZH2, DISP3, SLC44A2, RORC, PNLIP, DOLK, NPC1L1, ANXA1, ABCA5, MOGAT1, ENDOG, NCOA3, FZD10, TNFRSF1B, ZC3H12A, MYOD1, PLA2G6, SLC10A4, CBX3, MYC, SOCS1, LSS, SCGB1A1, PKN1, B3GALT4, INPP5D, WNT7A, LEP, PLA2G4B, ILDR1, ABCC4, SIN3B, HADHA, LPGAT1, FIS1, ANKRD1, ADCK1, MTMR4, OTUD5, ATP11A, LITAF, KLF9, PSPH, PIGG, SLCO1A2, CYBA, ANO6, PTPMT1, GIPR, EHD1, CERS3, CLN6, ELK1, DGKI, NME4, SPNS2, FOXO1, HPGD, CETP, ACOD1, NFKBIL1, DGAT2L6, PTK7, IL36G, ATP10D, ABCA7, FER, CCNA2, CLOCK, KCNQ1, FGF19, PNPLA1, TAT, PIK3CD, PIP5K1C, ADCY6, ZDHHC14, PLIN2, ALOX15, ATG16L1, PROM2, GH1, NFKBIB, B3GALT1, IRF3, CLIP3, PLEK, CRY1, SGPP1, ST3GAL3, PLA2R1, CPT1A, OXTR, ANXA3, SLC5A8, CYP4A11, LIPC, KAT5, DGKG, BRINP3, AQP9, APOLD1, PLA2G5, NCOA6, BMP7, LPIN1, DAB2, SSTR2, FIG4, VPS51, SCIMP, SERPINA12, FIBIN, PLA2G4D, ZPBP2, WNT9A, RBBP7, RELCH, NPC2, RPS6KB1, FAM107A, SORL1, CHRM5, FGFR2, RUVBL2, PITPNA, IRAK2, REN, RALY, GRHL1, CHD9, IL10RA, LCOR, ZDHHC20, NKX2-3, FABP6, ADCY2, SSTR4, SRARP, CYP19A1, VPS4A, PISD, CNOT2, ELOVL4, ABHD8, IL37, LRP1, AUP1, CD24, ABHD17A, ATP8B1, NOS1, FUT5, TBX2, GPLD1, TESC, UCN3, NFYC, MICB, S100A8, ABL1, UBR5, GK, ABCG5, NR4A3, DBI, SCGB2A2, NR3C1, P2RX7, PTGES3, ZNF366, FTO, SPNS1, PDZD8, FGF21, PRKAA2, SRD5A2, DAGLA, ALCAM, TMEM150A, MBTPS1, ST3GAL1, HNRNPA0, APOF, CDO1, ASAH2, ANXA5, ESYT1, PCYT2, PLD1, CRABP1, TIMP4, TMEM41B, VDAC1, FABP9, PGR, TACR1, HDAC3, CD81, TRIP4, MAOB, NEU1, PLSCR4, MBOAT7, WNT5A, CRABP2, GJB2, INPP5E, FAAH, PDCD7, VIM, AHR, CERS6, PNPLA7, CD55, CBL, IL18, CDKN2D, UBE2L3, TCF21, DPM2, ABHD16A, TADA3, A3GALT2, GK5, MALL, TRIAP1, HAMP, HSD3B1, ALKBH7, HSPA8, GPIHBP1, ZNF35, GOT2, C1QTNF1, CLN3, PLA2G1B, NMUR2, NR0B1, AKT2, LTF, STAR, CXCL11, GHSR, CPEB2, SLC10A6, PAFAH2, ZDHHC24, PNPLA8, MAPK14, MED31, PLCB2, PPM1A, BCL10, WDR45, GPER1, CNR2, RAN, NR2C1, PCNA, CD274, FOXO3, ADCY5, HMGB1, CDKN1B, ATP4B, APOL5, MED7, BAX, PRELID3A, ABCB1, RTN4, MN1, DAG1, SIRT1, LOXL1, PIGT, ASAH2B, PIGY, AGL, ANTXR2, DDX3X, ABCG8, DUSP10, TYR, SGMS1, TNFAIP3, NR1H3, MED12, EDN1, ATP1A2, ACOXL, FOSB, TWF2, PON1, SERPINE1, FLT3, TLR2, ANXA13, PIK3CB, REST, HOXA11, WIPI1, AKIRIN2, ACR, ZDHHC6, ITGB3, SFTPA1, POLD1, FBXO6, PITPNM2, MAL2, NOS2, XRCC5, EGFR, ABCC2, DGKH, DEFA3, ITGB8, ANGPTL4, CLU, RETN, SGMS2, JAG1, NFYB, TLCD3B, ABCC1, DHDDS, LIMA1, ATG9A, PIGU, OPRL1, TXNIP, LDLRAP1, ADAM17, PLAAT2, STC2, BMX, TEAD2, PLIN5, ZDHHC7, GSK3B, ORMDL3, RPS6KA3, PCSK1, ST8SIA3, SPRR2A, GATA1, PITPNB, OSBPL7, DHCR7

Column: aging-16-205828-s002.xlsx-Sheet1-Unnamed_1
Genes (1375): AVPR2, FGF19, ACVR2B, ANGPTL1, MIA, CRLF3, IL10, RAET1G, RELB, BID, LCN2, HLA-G, PPIA, CCN2, OPRL1, IL6, IL2, NTS, CTSL, TNFSF13B, GAL, PTGS2, CSF3R, ZAP70, PPP4C, TNFSF4, TNFRSF10A, MBL2, IFNGR1, SHC1, IL7, LTA, GNLY, TAFA2, GCG, FOS, NR2F2, ANGPTL3, IL33, TPT1, CGA, IL9, DEFB4B, ESRRA, NFKBIA, GMFG, SEMA3A, NDP, ABCC4, NEDD4, TNC, CD48, TNF, CLDN4, JAG2, FGF2, XCL2, ACVR1C, THRA, DEFA1B, FGF10, GDF6, RLN3, NCR1, BMP7, CCR1, PIK3R3, SEMG1, JAK1, MCHR2, IL36A, NR2E3, S100A9, PRF1, DEFB136, CCR5, IL36G, IL22, PSMD4, FGF4, F2RL1, TLR7, IFNL1, EDNRB, PI3, LCNL1, BMP2, CALR, AKT3, PPARD, CCL19, ADRB1, EPGN, DEFB112, EDNRA, HTN1, SPP1, MTNR1B, TGFB2, ISG20L2, DEFB104B, IFNA17, TRHR, XCL1, IFNLR1, IL31, RHOA, CCR10, PSPN, UTS2B, PLXNB2, GRP, S100G, IL21R, CD81, PLCG2, SLC10A2, ZYX, HSPA1L, NR1D2, PDYN, BPIFB1, PSMD5, S100A1, PAEP, OASL, CRP, NCR2, MPL, CRIPTO, S100A16, PTPN6, HTR3B, LANCL1, CXCR2, SEMA4F, TLR1, MMP12, HDAC1, RORB, PTGER4, FGF21, SEMA3D, NLRX1, EDN3, DEFB105A, FGA, IL1A, TKFC, GALR2, C3AR1, LALBA, SEMA4G, PTHLH, CD1D, IL33R, MX1, NFKBIB, IL12A, FABP7, PSME3, VCAM1, PROK1, HSP90AA1, GREM2, IL1RN, CSF1R, IFNW1, KIR3DL3, IL20RA, CD14, FCER1G, IAPP, R3HDML, CCL17, GHRL, IL11, CNTFR, IL23A, DES, PSMD11, KLKB1, DEFB108B, JAG1, PCSK2, CXCL3, HGF, DEFB105B, PSMB8, RORA, CSHL1, PGLYRP4, ULBP1, DEFB128, TGFBR3, HLA-DRB4, RFXANK, PLAU, CCL5, RNASE3, PPARA, APOBEC3G, PTK2, CXCL17, IL10RA, IL1RAP, S100Z, DEFB132, NR1D1, PLXNC1, NCOR2, CCL4, ICAM1, ROBO3, TACR1, QRFP, GPI, PLXND1, PTGER2, S100A10, NUDT6, CLEC4M, LCN8, CGB8, IL18, MCHR1, RAET1E, SEMA3C, IFNA5, FABP9, FGF3, GNAI1, NR0B1, CLEC11A, GPHB5, IL17A, CXCL11, INPP5D, GPR32, SCGB3A1, CRIPTO3, IL5, HJV, AZU1, NR4A1, S100A8, IL17RA, FURIN, CER1, MDK, AMHR2, ADCYAP1R1, CXCL12, IGF1R, HSPA2, MAP3K8, LCN1, SYTL1, THRB, TNFSF11, CD3G, NFATC4, ADRM1, FLT3LG, KLRC4, IL17D, KLRC2, VIPR1, LTB, COLEC12, CCL3L3, LCN6, LGR6, PDGFRL, TOR2A, IKBKE, BMP8B, PRKCB, ACVRL1, AKT1, PPP3CB, GKN1, IFNA13, VTN, IRF1, S100A7A, CCL24, PAK3, HNF4G, CD4, EGFR, KIR2DS4, REG1A, PI15, CCL4L1, KIR2DS3, KNG1, SOD1, APOM, SDC1, PSMD2, PIK3CB, IL21, IL1R1, NRAS, TAFA4, IFNAR2, FGF5, NOX4, IFNA2, GCGR, NOD1, PTX3, NMBR, KIR3DL1, APLNR, CXCL2, NFATC3, PTGER1, SEM1, SP1, KCNH2, PIK3CA, RBP2, CTSB, SST, CD86, VEGFB, S100B, CR2, SEMA5A, IKBKG, LACRT, RXRB, LGR4, ACKR4, CD40, RIGI, VEGFD, BMP15, FABP3, NOS2, FIGNL2, HSP90AB1, ADRB2, MAP2K1, GPER1, CXCL13, CXCL6, BMP1, TMSB10, UNC93B1, OXT, PSMD10, CX3CR1, MUC5AC, DEFB121, GH2, DEFB130B, ADIPOR1, BPHL, BTC, INHBE, ERAP2, DEFA4, ORM2, PPP3CA, KIR3DL2, AZGP1, ALB, CGB2, LBP, EPPIN, HLA-DOA, DEFB106A, TMSB15A, LEP, PLXNB1, EED, TNFSF13, TLR8, MSTN, EGF, IL36R, UBXN1, ACO1, SH3BP2, LTBP2, DDX17, ITGB2, CRLF1, DEFB114, CMA1, PDK1, PRTN3, CMTM8, PROC, IFNL2, FGFR3, FGF8, PLAUR, DEFB106B, LRSAM1, HAMP, CDNF, SOS1, RBP1, KIR2DL2, SSTR2, ITGAV, LTBR, GLP1R, CANX, NPPC, IL22RA2, FGR, DLL4, COLEC10, ESM1, S100A6, CHIT1, RABEP1, KDR, HLA-DRB3, LEFTY1, INSL5, LGR5, DEFB126, HLA-E, TRAF3, CMTM1, LTBP4, HSPA8, UCN, PDGFRA, TXK, TPM2, HLA-B, MC1R, CTSS, BPIFA3, CD72, ADIPOR2, AKT2, CSF3, SEMA6C, TNFRSF1B, EDN2, HTR1A, TNFRSF9, PRLHR, TFRC, RARG, STAT1, HLA-DRB1, GRN, AIMP1, MAP2K2, CRIM1, HNF4A, CD79A, ECD, HTR3A, JUN, MASP1, XCR1, C8G, CCL7, INSR, CD79B, PGLYRP3, SRC, IGL, IFNA8, PLXNB3, MLN, LTBP1, IKBKB, LILRB3, RAET1L, RXFP2, PAK5, IL5RA, PAK1, SEMA4D, ANXA6, IL20RB, MASP2, VAV3, TGFA, GNRH2, CD22, IL31RA, TNFSF8, IFNA16, RXRA, GDF2, IL17F, CMTM6, UCN2, ACKR2, IL38, DEFB103B, PDGFB, RBP4, SPAG11B, CD19, NR3C1, PDGFC, AR, S100A2, ESRRB, IL37, PIK3R2, MYDGF, HCST, LIFR, OPRD1, IL36RN, AGER, ZC3HAV1, CRHR1, TAPBPL, IL3RA, PSMD8, HDGFL3, ISG15, PRLH, FGFR1, FLT3, JAK2, BRAF, THPO, PF4V1, PF4, CMTM2, PENK, CAMP, NFATC1, NFYC, TNFSF15, NGF, NR6A1, IRF5, NRP1, AP3B1, PAK2, PML, PSMD6, MAPT, PLXNA2, NR1I2, SERPINA3, CCK, CCR4, SYK, C5AR2, IL13RA2, CBL, DEFB1, NR4A3, S100A13, SAA1, PDGFD, WFDC2, ELAVL1, CD1E, CCL23, ORM1, NPPB, FABP2, SDC3, KL, CXCL1, ESR1, TNFRSF11B, FGF22, DEFB107A, MAPK14, VIPR2, RBP7, NTF4, IL12B, TRIM5, LCN9, RXFP3, GNRHR, TNFRSF8, NRG1, PRDX1, IFNE, ANGPTL4, ERAP1, KLRD1, CIITA, GDF7, A2M, NR3C2, FGF23, IL18R1, TNFSF12, APOBEC3F, SLIT1, BIRC5, GPHA2, MUC4, RNASE7, S100A3, PDIA3, ACVR1B, AGT, ILK, RSAD2, PIK3R1, SLC11A1, F2R, TSHB, RETNLB, NOX1, TNFRSF17, APOH, NR5A2, IL19, PPARG, CTLA4, MAVS, TXLNA, INSL3, C3, BPIFB4, GHR, ICOS, LEFTY2, BMPR2, GH1, IRF7, TNFRSF10D, DMBT1, RASGRP3, GDF11, NFYA, DEFA5, DEFB123, BMPR1B, TEC, AHNAK, IL9R, SORT1, WNT5A, CCL1, ROBO1, PLAAT4, FAM3C, GDF9, PPP3R2, SH2D1B, AQP9, KIR2DL1, FLT1, SPAG11A, SLPI, PSMC6, ELN, NOD2, FPR2, VAV1, PROK2, TMSB4X, CBLB, TLR3, TNFRSF18, DEFB135, PPP3R1, CNTF, TFR2, IL22RA1, PSMC1, CYSLTR2, TNFRSF19, KRAS, CKLF, SHC2, GRB2, TNFRSF4, TBK1, PRLR, CSF2, INHA, CCL15, S100A14, IL6ST, PGLYRP1, PLXNA4, MIF, KIR2DS5, BPIFA1, NCK2, CSF2RA, STAT3, PRDX2, OGN, LPA, SEMA3F, CD1B, TGFBR2, IFNG, PLXNA3, PCSK1, CGB1, DCD, HSPA1B, PMCH, STC1, ARAF, STING1, NPPA, GALR3, IFIH1, IGF1, AMELX, INHBB, RARB, RETN, LIMS1, APOD, PTAFR, RABEP2, CCR7, CDC42, RASGRP1, TNFRSF1A, FGF6, TINAGL1, FGF13, CHGA, KLRC1, RAF1, NFKB1, RBP5, DEFB119, CETP, CXCL10, ROBO2, FYN, SFTPA1, MC4R, SPINK5, TNFSF18, FGF7, PIK3R5, CD8B, PYY, ADIPOQ, PRKCA, CCN1, PGF, PGLYRP2, LEPR, IL2RA, HDGF, PGRMC2, GDF3, NR1I3, DEFB4A, HLA-DPA1, CXCL14, NFKBIE, MMP9, HTR3D, IL10RB, PPP3CC, ELANE, CTSG, SEMG2, LMBR1, S100A5, CMKLR1, FGF16, DUOX1, PPY, S100A7, HSPA5, IFNGR2, JUND, MAP3K14, MICB, HLA-DQA1, CRHR2, GUCA2A, KITLG, FGF9, GBP2, SEMA4C, TGFBR1, APOBEC3H, LCP2, SLC29A3, CXCL8, PMP2, LAT, IRF9, S1PR2, NRG2, PSME2, AGRP, CCR8, DEFB110, SEMA6D, LTBP3, SLC40A1, ARRB1, LYN, LCN12, IL16, TRIM27, SCTR, IFNA7, GSK3B, TAFA3, NFKBIZ, SDC4, CASP3, CLCF1, DEFB103A, IFNAR1, NR0B2, NPR1, LTF, PDF, CSK, INSL4, EPO, HLA-DPB1, PTN, SKIC2, IL17RB, CMTM4, BPI, INS, HTR3E, SHC4, GDF15, TAP2, LECT2, TNFAIP3, MARCO, FCGR3B, CGB7, CRABP1, PSME1, IGF2, B2M, PSMD14, POMC, HLA-DMB, GFAP, PROCR, SEMA4B, IL17RE, PIK3CG, INS-IGF2, RORC, LOC102724971, SECTM1, THBS1, CSF1, FGF20, IL17RD, GRAP2, RXRG, CRLF2, GDF5, CACYBP, AVPR1A, RAC1, BDNF, RLN1, ADM, HRAS, GIPR, BCL10, IL13RA1, IL15RA, BPIFA2, TAFA5, CD3D, CGB5, PDGFA, PDIA2, DEFB130A, HCK, ACVR2A, IL20, IFNA14, FGF18, HLA-DQA2, PTGDS, GPR17, FSHR, RLN2, NAMPT, CCL25, TAP1, C5, GDNF, GMFB, IL12RB1, TANK, LMBR1L, SSTR1, SFTPA2, IFI30, MET, MICA, ACKR3, HLA-DOB, IFNL3, IL23R, PRKCQ, TK2, DEFB118, LHB, IL12RB2, FGFR2, NPFF, SOCS3, NOX3, PAK4, CALCB, HRG, TNFSF14, NMB, BLNK, TMSB15B, APLN, BRD8, PTH, ULBP3, PNOC, PGR, VAV2, CCR6, NFYB, S1PR1, HSPA1A, DHX58, GREM1, CST4, SEMA3G, SEMA5B, GPR33, OSM, SDC2, CSPG5, PTH2R, TAPBP, FGF12, VGF, IFNA4, ADM2, BMP8A, IDO1, ADA2, DEFB129, NTF3, CARD11, FGF14, MAPK8, LYZ, TNFSF9, NPR3, ANGPTL6, NOS1, TEK, CD209, MPO, NR1H3, AMH, LGMN, FAM3B, SEMA7A, CXCR5, DKK1, PRKCG, SOCS1, LHCGR, AVP, CD1C, PTH1R, CD40LG, HTN3, BMPR1A, AGTR1, TSHR, CD320, CXCL16, IL17B, CXCL5, APOBEC3A, CGB3, SSTR5, DEFB107B, IL3, ANGPTL2, CORT, IL2RB, CD3E, NENF, DEFB127, CSF2RB, NRP2, BECN1, TAFA1, TYMP, TCHHL1, VDR, NR2F6, HLA-DQB1, CYLD, NCR3, OBP2B, RNASEL, NGFR, ACKR1, TRH, IGK, PSMC2, OSTN, RAC3, SCT, CHP1, HMGB1, OXTR, TNFRSF11A, IL1R2, EBI3, CX3CL1, TMPRSS6, CD244, HTR3C, PTH2, RAC2, HLA-C, KIR2DL4, LCN10, TNFRSF21, DAXX, TGFB1, PAK6, PSMD13, FCGR2B, TRIM22, CCL20, SLURP1, IL13, TYROBP, NOX5, NRTN, SERPIND1, IFNA1, PDCD1, IL34, DEFB131A, TNFSF10, IL18RAP, IGF2R, DEFA3, MALT1, DEFA6, TSLP, CXCR3, CTF1, LEAP2, HLA-DRA, LIF, EREG, GHRHR, ARTN, MX2, IFNA6, CD8A, IREB2, MAPK1, CDH1, SH2D1A, SBDS, SLIT2, CCL28, CCN3, ITK, DEFA1, PTGDR, RFXAP, GDF10, FABP5, ZC3HAV1L, SOS2, IFNB1, HSPA4, AGTR2, ESRRG, SEMA3B, DEFB113, SHC3, KIR2DL5A, AREG, PTGFR, ACTA1, AVPR1B, CHP2, TNFRSF13B, HBEGF, FGF17, FAS, CCL21, PLA2G2A, MANF, ULBP2, INSL6, DEFB131B, FGFR4, STAB2, TIE1, CMTM7, UCN3, MLNR, S100A11, GALP, PLXNA1, GNRH1, UMODL1, OPRM1, SCG2, HFE, ARG2, IL4R, BST2, CRABP2, MSR1, CYBB, CALCR, IFNK, HLA-DMA, MAPK3, TUBB3, BMP3, TRPC4AP, PLTP, STC2, EDN1, PIK3CD, NCK1, KIR2DS1, CXCR1, CALCA, ANGPT1, PSMC4, NR5A1, NRG4, IL32, ACTG1, NPY, CXCL9, PGC, FPR1, CELA1, IL11RA, TCF7L2, ANGPTL7, C5AR1, TNFRSF14, NFATC2, FGFRL1, UBR1, PSMC3, IL36B, ESR2, PSMD7, NR4A2, ECPAS, BPIFB2, REG3G, CXCR4, SLC22A17, CRH, TLR4, CCL8, CCR9, IFNA21, CXCR6, OSMR, SEPTIN7, FGF1, SEMA6B, HMOX1, ENDOU, CCL18, MC2R, TMSB4Y, PSMD3, IL7R, OGFR, CSH1, TNFRSF12A, AEN, IL2RG, DEFB125, GHSR, NDRG1, OBP2A, CMTM5, GLP2R, CCL27, CHUK, IL17RC, MR1, CSH2, DEFB124, CD28, IFITM1, CCR3, PLCG1, CCL26, MC3R, PTGDR2, FCGR3A, CALCRL, GZMB, RXFP1, FABP4, TG, TNFRSF10B, VEGFA, CD247, SEMA3E, DEFB134, NR2E1, FSHB, CD1A, CBLC, IL4, TYK2, TNFRSF13C, NRG3, FGF11, LCK, CCRL2, LCN15, TLR2, VIP, ADAR, RARA, DEFB116, OSGIN1, CCL3, CAT, TNFRSF6B, CDK4, IGH, NR2C1, IFNA10, NODAL, ANGPT4, IL27RA, PTPRC, S100A12, CCL2, FASLG, CCL16, CCL14, OLR1, ISG20, SEMA6A, HSPA6, LOC102723407, ICAM2, CCL3L1, DUOX2, CCL4L2, CCL11, RFX5, IL25, BMP4, GAST, APOBEC3C, CSRP1, WFIKKN1, BMP5, IL17C, KLRC3, INHBC, NR1H2, FCGRT, BMP10, IL27, IL26, CCL22, LTB4R2, TNFRSF25, ANOS1, NEO1, ENG, GDF1, VIM, HLA-F, S100P, OAS1, GHRH, BCL3, IL15, UTS2, KIR2DL3, FCN2, AMBN, RELA, OPRK1, SEMA4A, DCK, FABP12, DEFB104A, DEFB115, CYSLTR1, ITGAL, HLA-A, PTPN11, EIF2AK2, CCL13, CREB1, LTB4R, GRK2, TGFB3, TAC1, CD70, SAA2, FAM3D, BPIFB6, IRF3, VEGFC, SFTPD, FABP6, CHGB, BTK, CMTM3, MTNR1A, PSMC5, ANGPTL5, LRP1, KLRK1, IL24, BMP6, PPBP, NR1H4, NFAT5, INHBA, PTGER3, PDGFRB, NR2C2, CTSE, IL1B, PSMD1, NR2F1, BPIFC, PLSCR1, CD74, BPIFB3, GIP, PTK2B, BACH2, HLA-DRB5, RNASE2, IL6R, FLT4, EPOR, PRL, TNFRSF10C

Column: aging-16-205828-s003.xlsx-Supplementary_Table_3-Supplementary_Table_3_Genes_associated_with_lipid_metabolism_and_immunity
Genes (135): AGT, NODAL, PLAAT4, CXCL9, PLAUR, PTGER4, C3, NR5A2, A2M, FGF2, S100A9, LEP, TIE1, SDC1, CRABP2, RORB, EPO, TLR4, CTSG, CCR7, CRABP1, ADIPOQ, NR3C1, RARA, IL13, CCL2, MPO, RBP4, LTA, KL, S100A7, MIF, NMB, ESR2, EDN1, PLTP, PLA2G2A, CAT, EDNRB, CXCL10, PTGS2, FGF1, IKBKE, S100A8, RBP7, ACVR1C, OXTR, INHBB, BMP6, GNAI1, THPO, EGFR, IL12B, CXCL3, TFRC, LRP1, CXCL13, CXCL2, TNFSF4, GAL, SOCS3, FLT3, TNFRSF12A, HNF4A, NOD2, GALR2, SLC11A1, FOS, PRKCA, IL12RB2, CCL5, SFTPA1, CALR, PPARA, IL36RN, CETP, ELANE, SSTR1, FABP4, AVPR1A, FGFR4, UCN, IL37, PCSK1, CAMP, PIK3R2, NOS1, OLR1, OPRK1, PTGFR, TACR1, APOD, RETN, GHR, TGFBR2, SLIT2, RBP2, PENK, GDF9, IL18, ANGPTL4, ESR1, RXRG, MICB, S100A11, PIK3R1, CCN1, MSTN, CSF3, NR3C2, PPARG, ADM, IL6, PDGFA, SPP1, IL24, SSTR2, S100A14, FABP6, PPBP, NR4A1, VIM, EGF, CX3CL1, ACTA1, CALCR, ADCYAP1R1, CX3CR1, MDK, ESRRB, RBP1, INHBA, NR4A3, CXCL11, IDO1
